Paper: PMC3967625
Source: Rummagene, which extracts columns of genes from supplementary tables. Genes are given as human symbols even where the study used another organism, and not in the table's order.

Column: TSWJ2014-102541.nxml--Markers
Caption: was shown to have a strong expression correlation (r = 0.76; P = 0.000). **Table 11**  The distribution of Spearman (r) correlation coefficients, two-tailed model for significant associations (P < 0.05) between the immunohistochemical expressions of ECM genes FN-1, ITGA-3, ITGB-5, MMP-2, and MMP-9 and epithelial markers EGFR, VEGF, KI-67, P53, and Bcl-2 in CRC (n = 114)FN1ITGA-3ITGB-5MMP-2MMP-9EGFRVEGFKI-67P53Bcl-2
Genes (6): BCL2 EGFR MMP2 MMP9 TP53 VEGFA

Column: TSWJ2014-102541.nxml--Unnamed_0
Genes (7): BCL2 EGFR FN1 MMP2 MMP9 TP53 VEGFA
